Paper: PMC3078852
Source: Rummagene, which extracts columns of genes from supplementary tables. Genes are given as human symbols even where the study used another organism, and not in the table's order.

Column: 1471-2350-12-47.nxml--Gene
Caption: strongly correlated with maternal age. A survey of Online Mendelian Inheritance in Man (OMIM) [**3**]  Diseases and functions reported to be associated with genes exhibiting a significant correlation between methylation and maternal ageKCNQ1TUBB2ARAD51C19orf6RAD54LACADSGM2ASTAT5BRETZFYVE26RBBP9MRPS22MYCRFXDC1MYST1RASSF1ZBT16ACTN4NR0B2ALX4
Genes (19): ACADS ACTN4 ALX4 GM2A KAT8 KCNQ1 MRPS22 MYC NR0B2 RAD51 RAD54L RASSF1 RBBP9 RET RFX6 STAT5B TMEM259 TUBB2A ZFYVE26

Column: 1471-2350-12-47-S2.XLS-Sheet1-Unnamed_0
Caption: all chromosomes, the levels of methylation at 144 CpG loci located in 140 autosomal (**2**)  Additional file 2Table S2. List of the 144 CpGs with genome-wide significant correlation between newborn methylation and maternal age and the CpG with next smallest p value. Whether the 1st and 2nd CpG exhibit correlation with maternal age in the same direction and whether the 2nd CpG is significant at a nominal p value of 0.05 is indicated  Click here for file
Genes (139): ACADS ACBD6 ACTN4 ACTR1A ADCY4 ALX4 ANKS1A APEH AQP10 ARF6 ARFGAP3 ARL5B ATG10 B4GALT3 C16orf46 CADM4 CMTR1 CNOT3 CORO2A CTBS CTSZ DDX20 DIRAS3 E2F8 ELOVL2 ELP6 ERC2 ESPL1 FLAD1 FLOT1 GAS7 GBA2 GCAT GGPS1 GM2A GMFB GORASP1 GPR78 GYG2 H1-2 H2AX H3C10 H4C11 HAS3 HES6 HNRNPA3 HOXC8 HUNK IFT27 IGFBP7 KAT8 KBTBD8 KCNK7 KCNQ1 KCNS2 KEAP1 KLHL22 LRRC34 LRRC3B LRRC56 MAP1LC3B MAP4K5 MARK4 MBOAT7 MEA1 MRPL37 MRPS22 MSRB1 MTCH2 MTX2 MUC1 MYC NAE1 NCOA2 NFKBIZ NPAS1 NR0B2 OR1F1 PALM2AKAP2 PCBP1 PGAM1 PHF13 PLAT PLXDC1 PNN PPP1R14A PPRC1 PRKX QKI QRICH1 RABEP1 RABL2A RAD51 RAD54L RASGRP2 RASSF1 RBBP9 RET RFX6 RND2 RNF138 RNF152 RPL27 RPRD1A RYK SACM1L SAMD12 SAP130 SCUBE1 SF3B2 SLC16A6 SLC60A1 SNW1 ST3GAL2 STAT5B STEAP2 TCEANC2 TIMP2 TMED7 TMEM259 TNC TPRG1L TUBB2A TUSC2 TYRO3 UQCRH VAT1 WDR5 WDR6 XRCC4 YAE1 ZBTB16 ZFYVE26 ZNF184 ZNF263 ZNF512 ZNF544 ZNF583 ZNF84

Column: 1471-2350-12-47-S5.XLS-Sheet1-Gene
Caption: Of 8**5**  Additional file 5Table S5. List of 1,273 Humanmethylation27 array probes and 658 genes overlapping with blood cell type signature genes identified by Palmer et al. (2006. Cell-type specific gene expression profiles of leukocytes in human peripheral blood. BMC Genomics 7, 115)  Click here for file
Genes (639): ABCA1 ABCF1 ABHD5 ABTB1 ACOX1 ACSL1 ACTA2 ACTN1 ACVR1B ACVR2B ADA ADAM19 ADGRE2 ADGRG1 ADIPOR1 ADK ADM ADRB2 AGO4 AIM2 ALAS2 ALDH2 ALOX5 ALOX5AP AMFR ANK2 ANXA1 ANXA4 ANXA5 AOX1 APBA2 APOBEC3B APOC2 APOE AQP3 AQP9 ARHGEF3 ARRB2 ATF4 ATOSB ATP1A1 ATP5F1B ATP6V0A1 ATP6V0B ATP6V0C ATP6V1B2 ATXN2L BACE2 BACH1 BAG3 BANK1 BCL11B BCL2L1 BCL6 BCL7A BEX3 BIN2 BIRC3 BLK BLNK BMF BNIP3L BSG BST2 BTK BTNL9 BUB1B C11orf24 C1orf21 C3AR1 C9orf40 C9orf78 CA2 CAMK4 CAMP CBX4 CCL5 CCND2 CCNG2 CD19 CD1B CD1C CD1D CD2 CD200 CD22 CD24 CD247 CD28 CD38 CD3D CD3E CD3G CD48 CD5 CD6 CD72 CD79A CD79B CD83 CD86 CD8A CD8B CDA CDC14A CDC25B CDC34 CDIPT CDK18 CDKN2A CDR2 CEBPB CELF2 CEP41 CETN3 CHERP CHI3L1 CHST15 CISH CITED2 CLIC4 CNPPD1 CNR2 COL14A1 COL16A1 COPS3 CORO1A CORO1C CORO2B COX6C COX7B CPQ CR1 CR2 CREB5 CREG1 CSF2RB CSF3R CST7 CTSB CTSC CTSH CTSS CTSZ CXCR2 CXCR5 CYB561A3 CYBB CYP17A1 CYSLTR1 CYTH1 DDR1 DEFA1 DHRS7 DLX4 DMXL1 DNAJB1 DNASE1 DNASE1L3 DOCK5 DOCK9 DPP4 DTX1 DUSP16 DUSP2 DUSP6 DYNC2I2 DYSF E2F5 EBF1 EEF2 EGLN1 EGR1 EIF2AK1 ELF4 EPB41L2 EPB42 EPHX1 EVI2B EVI5L F5 FAXDC2 FBLN5 FBXL5 FCGBP FCGR2B FCGR3B FCGRT FGD2 FGF9 FGL2 FHIT FIG4 FKBP8 FLII FLT3LG FMOD FOXP1 FUBP1 FYB1 FYN FZD5 GABARAPL1 GALT GATA3 GATA6 GBP1 GBP2 GCA GCNT1 GFI1 GIMAP2 GIMAP4 GLDC GLIPR1 GLUL GM2A GMPR GNA12 GNB2 GNLY GPSM3 GPX1 GRK3 GRN GSDME GSN GSPT1 GSTZ1 GUK1 GYPB GZMH GZMK H2BC12 H3-3A HAPSTR1 HBG2 HCAR2 HDGF HERPUD1 HHEX HLA-DMA HLA-DMB HLA-DOA HLA-DOB HLA-DPA1 HLA-DQA2 HLA-DQB1 HLA-DQB2 HLA-DRA HLA-DRB5 HOXB2 HPCA HRK HSPA1A HSPA1L HSPA5 HSPA6 ICAM3 ID2 IDH2 IFI27 IFIT2 IFIT3 IFITM1 IFITM2 IFNGR2 IL13RA1 IL18R1 IL18RAP IL1R2 IL1RN IL2RB IL4R IL6ST IL7R IMPA2 INHBB INPP4A INPP4B INPPL1 IRAG2 IRF4 IRF8 ITGA6 ITGB1 ITGB7 ITK ITM2A ITM2B ITPKB ITPR1 JAZF1 JCHAIN JUN JUP KCNJ2 KDM4B KIAA1191 KLF1 KLHL12 KLRB1 KLRC1 KLRG1 KLRK1 KRT8 KYNU LAMP2 LAT LCK LDHA LDHB LECT2 LEF1 LEPROTL1 LGALS3 LGALS3BP LGALS9 LHFPL2 LILRA2 LIMK2 LMO2 LPAR2 LPAR6 LPIN2 LRIG1 LRRN3 LSM3 LTBP4 LY86 LYAR LYN LYZ MAL MAN1C1 MAP1A MAP2K3 MAP3K8 MAPK1 MARCKS MATN2 MB MECOM MEF2C MEN1 MET MGAM MGME1 MKRN1 MLLT3 MME MMP11 MMP20 MMP9 MNDA MOB3B MOG MPP1 MPP7 MRPL49 MSRB1 MTPN MTSS1 MX2 MXI1 MYBL2 MYCN MYD88 MYO1E NAGA NAMPT NCF1 NCF4 NCOA4 NDE1 NELL2 NFE2 NFKBIE NIBAN1 NIBAN3 NINJ2 NKG7 NPDC1 NPL NPRL3 NR1H4 NR4A2 NRBF2 NSG1 NSUN4 NUP88 NXPH3 OLAH OPTN OSBPL10 OXCT1 PAK1 PAX5 PCCA PCK1 PCSK1 PCSK5 PCYT2 PDE4D PDE9A PDK1 PEA15 PGAM1 PGD PI3 PICALM PIGS PIK3R1 PIM1 PIP PLAAT4 PLCG2 PLEK2 PLEKHF2 PLXDC1 PLXNC1 PMAIP1 PMEPA1 PNOC POLD4 POU2AF1 POU2F2 PPM1A PPM1D PPM1F PPP1R3D PPP3CA PRC1 PRCP PRF1 PRICKLE1 PRKCE PRKCI PRKCQ PRSS50 PSMB3 PTAFR PTGER2 PXN PYGL QPCT RAB10 RAB2B RAB30 RAB9A RAC1 RALGAPB RALGPS2 RASGRP1 RASSF2 RBM7 RBMS1 RER1 RFX1 RFX5 RFXANK RGS10 RGS13 RGS2 RGS20 RHOBTB2 RHOH RIPK2 RNASE2 RNASE6 RNF141 RNF144A RNPEP RORA RPL11 RPL21 RPL23 RPL27 RPL31 RPL32 RPL35 RPS14 RPS21 RPS24 RPS3A RPS6 RPS6KA2 RRAS2 RTKN2 RTN3 RUNX2 RXRA S100A10 S100A11 S100A8 S100B S100P SAP30 SATB1 SAV1 SCRN1 SDCBP SEC14L1 SELENBP1 SELPLG SEMA4D SERPINB6 SERPINB7 SERPINE1 SERPING1 SETBP1 SGCE SH2D1A SH3BGRL3 SH3BP5 SH3GLB1 SHMT2 SIAH2 SIGLEC5 SKAP2 SLA SLC15A4 SLC19A1 SLC22A3 SLC22A4 SLC25A39 SLC2A1 SLC2A5 SLC31A2 SLC35D2 SLC39A8 SLC7A7 SLCO3A1 SLPI SMAD3 SMC6 SMOX SNCA SNPH SNX10 SNX2 SOAT1 SOCS3 SOD2 SORL1 SP140 SPEG SPI1 SPIB SPOCK2 SPTBN2 SQOR SQSTM1 SSPN ST14 STAP1 STAT4 STAT6 STRADB STRBP STX3 STX6 STX7 SUMF1 SUN2 SWAP70 SYK SYNE2 SYNGR2 SYT1 TACC3 TALDO1 TAP1 TBC1D1 TBX21 TCF21 TCF4 TCF7 TCL1A TEAD2 TFE3 TFEB TGFA TIAM1 TIAM2 TIGD3 TLR10 TLR7 TLR8 TM4SF1 TM9SF2 TMCC1 TMCC2 TMEM121B TMEM259 TMOD1 TNFAIP3 TNFRSF10A TNFRSF10C TNFRSF17 TNFRSF18 TNFRSF25 TNFSF8 TOB1 TPD52 TPI1 TPP2 TPPP2 TRIM26 TRIO TSPAN2 TTR TUBB6 TXK UBE2B UBE2J1 UBE2L6 UBN1 UPP1 UQCRB UROS UVRAG VIPR1 VNN2 VPS28 WDR83OS WEE1 WIPF1 WNT10B WT1 WWP1 XK XYLT1 YBX3 ZC3H15 ZCCHC7 ZIC2 ZNF154 ZNF207
